Paper: PMC9634000 (part 3 of 6)
Gene lists read by software from the paper's tables and supplementary files (Rummagene). Names were converted to human gene symbols, whatever the organism studied; row order is not kept.

Column: Table_1.xlsx-S2-Unnamed_62
Caption: low-risk group ( Figure 6H ). Detailed results of GSVA were listed in the **Data Files S8**  Results of GSVA for high and low-risk groups  Click here for additional data file
Genes (48): FADS1, CST7, KLRG1, CCR5, MAP4K1, NTRK1, SPOCK2, IRAG2, CCL3L3, TCL1A, SPARCL1, CXCR5, MND1, SH2D1A, IGSF6, CD5, CIAPIN1, ANXA4, PIK3CG, ZC3HAV1, TBC1D12, MOCOS, SEM1, DHX58, FGF10, CLEC2D, IFNA8, IL4R, CD96, PRKCI, KYNU, RASGRP3, PKM, RPS15A, ICOS, SLA, HCLS1, SLC25A27, BIN2, SCPEP1, DVL3, PTGER2, WARS1, CD8A, CFP, TRIM5, TUBA4A, NLRC3

Column: Table_1.xlsx-S2-Unnamed_63
Caption: low-risk group ( Figure 6H ). Detailed results of GSVA were listed in the **Data Files S8**  Results of GSVA for high and low-risk groups  Click here for additional data file
Genes (49): SLAMF8, VNN2, UBE2L6, LY9, CD8A, CCL8, SIT1, RHOB, CD1C, PIM1, RAP1GAP2, SNX10, IFNA10, BIN2, CLEC2D, TMSB15A, PIK3R5, RUBCNL, CD8B, SAV1, CD40LG, MTFR2, CD37, IRAG2, PLA2G7, CXCR6, CHST15, SLC7A7, KLRG1, ACTR3B, GPR18, ANAPC16, FGL2, BIRC3, TRA2B, FADS2, SLC22A3, SH2D1A, TP63, PARVG, FGF2, SKP1, SYK, PLCG2, CD3G, TRAT1, HAVCR2, CCL4, RPS16

Column: Table_1.xlsx-S2-Unnamed_64
Caption: low-risk group ( Figure 6H ). Detailed results of GSVA were listed in the **Data Files S8**  Results of GSVA for high and low-risk groups  Click here for additional data file
Genes (46): PER2, FCGRT, LST1, CD7, ACKR3, USP18, SWAP70, SDCBP, GREM2, SLC15A3, NCAPG, SPC25, LIME1, IFNA13, ITK, CHST15, S100B, CCL4L1, PIK3R1, PSTPIP1, CRTAM, CD28, CD1A, COL6A3, SKAP2, HTN3, BST2, PIK3IP1, RPS17, PRKCB, UMPS, PRKCH, TRAT1, RNASE6, TNFRSF4, NCKAP1L, ZBED2, BIRC3, KIR3DL2, GPR65, CDA, MYBL2, PIK3R5, PTGIR, CCL20, CD14

Column: Table_1.xlsx-S2-Unnamed_65
Caption: low-risk group ( Figure 6H ). Detailed results of GSVA were listed in the **Data Files S8**  Results of GSVA for high and low-risk groups  Click here for additional data file
Genes (48): NCOR2, STXBP3, APOC1, RAD21, NPL, IFNA14, NOTCH2, CD19, RYR1, AIF1, RPS18, CD6, CCL4L2, GNLY, APOBEC3G, PIK3R1, LAG3, DLX4, CD300A, PRR5L, CD2, SLC31A2, ZAP70, HCLS1, PASK, PSTPIP1, GAB3, XAF1, FDPS, CXCL8, MRTO4, PIK3IP1, VNN1, NCAPG2, CLEC7A, CD72, CD86, KIR2DS4, SPAG9, BST1, CYSLTR1, PIK3R2, DAPK2, IFITM1, S100A13, SORL1, AQP9, SIDT2

Column: Table_1.xlsx-S2-Unnamed_66
Caption: low-risk group ( Figure 6H ). Detailed results of GSVA were listed in the **Data Files S8**  Results of GSVA for high and low-risk groups  Click here for additional data file
Genes (45): RFC3, RUNX3, LST1, S100A6, DHRS7, CD1E, PTPRCAP, PIK3R2, NUDT15, SELL, CD52, ZC3HAV1, IFNA16, STX7, ZNFX1, BSG, PDE9A, LY9, SPIB, APOL3, NDC80, PIK3R3, CD3E, NPL, CYSLTR2, ZBTB10, FYB1, MS4A1, SHMT2, CXCL14, IL18R1, TLR8, CIITA, SLCO2B1, CD3D, LECT2, CCL5, RPS19, FLNC, CCND2, CD3G, CD86, THUMPD2, KLRB1, LTC4S

Column: Table_1.xlsx-S2-Unnamed_67
Caption: low-risk group ( Figure 6H ). Detailed results of GSVA were listed in the **Data Files S8**  Results of GSVA for high and low-risk groups  Click here for additional data file
Genes (43): SIRPG, PDE4D, LAG3, APOBEC3G, RFC4, RASGRP2, DDAH2, VNN2, FBXO30, PIK3IP1, NEK2, FYCO1, PVRIG, SNX10, MMP11, ACKR1, RPS2, PGM2, CD247, CD22, CASP1, PIK3R3, IFNA17, FTL, SH3BP5, CCL7, CPA3, TRIB2, TNFRSF4, FYN, DEFB119, NCKAP1L, MS4A6A, AZU1, TMCC2, PMEPA1, SAMSN1, STX2, IL7R, CD5, LEF1, PF4, FMNL1

Column: Table_1.xlsx-S2-Unnamed_68
Caption: low-risk group ( Figure 6H ). Detailed results of GSVA were listed in the **Data Files S8**  Results of GSVA for high and low-risk groups  Click here for additional data file
Genes (41): CD3G, SELPLG, SETBP1, PF4V1, LILRA4, DEFB107A, RPS20, SHC2, CD48, GABARAPL1, COL1A2, HAPSTR1, PWWP3B, GPR171, CD27, THEMIS2, SIT1, CD7, IL4R, PCYT2, DBNDD1, SIGLEC10, IFNA21, DHX58, CD38, SPI1, FGL2, PIK3CA, CR1, S100A12, PTGIR, EDNRA, STK4, CCND2, RRM2, TPSAB1, RASSF5, P2RY14, CCL8, NUF2, TNFSF15

Column: Table_1.xlsx-S2-Unnamed_69
Caption: low-risk group ( Figure 6H ). Detailed results of GSVA were listed in the **Data Files S8**  Results of GSVA for high and low-risk groups  Click here for additional data file
Genes (43): IFNG, CCND2, FGD2, ATP8B4, IL32, PLAU, PRKN, GABBR1, CD320, RSAD2, TBXAS1, LYZ, CPQ, SEMA4B, RCSD1, PLEKHG3, DEFB105A, PCSK5, SNRPB, CLIC2, ZYX, SEC31B, STK38L, CD1A, BCL7A, CLEC4M, CD33, SIRPG, AIM2, LIME1, ITPR1, PIK3CB, CD8A, EDNRB, CD28, EBI3, RPS21, COL23A1, NCAPG, SHC4, NUSAP1, LAIR2, CD40LG

Column: Table_1.xlsx-S2-Unnamed_70
Caption: low-risk group ( Figure 6H ). Detailed results of GSVA were listed in the **Data Files S8**  Results of GSVA for high and low-risk groups  Click here for additional data file
Genes (43): PPBP, PAG1, PIK3CD, APOL3, ACAP1, FERMT3, IFI27, ACHE, TLR8, FLT3LG, SHC3, RPS23, CD52, CTSW, RCSD1, GATM, MNAT1, CLEC2D, CYTIP, CD19, KIR2DL1, CD80, EGFR, GPNMB, STIL, CD40LG, KLRC3, STEAP4, RGS18, BIRC3, OIP5, SEL1L3, RND3, PRR5L, CD3G, ANKRD55, NPM2, SERPIND1, ST3GAL6, PGLYRP1, ETS1, CD8B, IGH

Column: Table_1.xlsx-S2-Unnamed_71
Caption: low-risk group ( Figure 6H ). Detailed results of GSVA were listed in the **Data Files S8**  Results of GSVA for high and low-risk groups  Click here for additional data file
Genes (41): SKP2, FRMD8, RHOH, SH2D1A, CCL18, CD19, NCF2, LTB, SCRN1, ITK, PYGL, OPTN, GAB3, GGH, CCR2, MS4A1, SULT1C2, SHC1, IGSF6, CD70, FFAR2, RPS25, CAMP, CD3E, PARPBP, KIR2DL2, SELL, SRGN, NUP35, CD86, TMEM140, HOXB13, HLA-DOA, DEFB129, THBS1, ANKRD55, PIK3CG, SLAMF1, FCER1G, ENG, CLEC4A

Column: Table_1.xlsx-S2-Unnamed_72
Caption: low-risk group ( Figure 6H ). Detailed results of GSVA were listed in the **Data Files S8**  Results of GSVA for high and low-risk groups  Click here for additional data file
Genes (40): HLA-F, PROK2, SOX11, DPP4, BBS12, CD27, GRB2, ICAM3, RHOG, SASH3, ADA2, PPP6R1, LILRB2, MED13L, EPOR, CD33, OLAH, DEFB127, SQOR, FAM78A, IFT25, PBK, LY9, FNBP1, CD3D, GLS, SLAMF1, CLEC7A, CCR3, TNFAIP2, LY86, DISC1, SIK1, RPS27A, SAV1, AKT3, CD86, CD40LG, KIR2DL3, CDKN2A

Column: Table_1.xlsx-S2-Unnamed_73
Caption: low-risk group ( Figure 6H ). Detailed results of GSVA were listed in the **Data Files S8**  Results of GSVA for high and low-risk groups  Click here for additional data file
Genes (36): AKT1, PCNA, NSG1, EVI2B, RPS28, CD37, RNASE2, KIR2DL4, SULF1, IL18, CD8A, CD38, SPTLC2, ZNF207, SOS1, C1orf54, GZMM, SLC45A4, TIGIT, VAV1, STAT4, AIM2, ESR1, TNFRSF1B, SLC15A3, DUSP2, SQLE, GNG11, S100P, ICAM1, SAMD9, SH2D1A, CCL14, HLA-B, CER1, APOL3

Column: Table_1.xlsx-S2-Unnamed_74
Caption: low-risk group ( Figure 6H ). Detailed results of GSVA were listed in the **Data Files S8**  Results of GSVA for high and low-risk groups  Click here for additional data file
Genes (35): ID3, HLA-E, GLRX, PLK4, MAN1C1, TNIP3, CREB5, DLEU7, SIRPG, C9orf40, AKT2, CD3G, RPS29, SPRR1B, EVI2A, AURKA, CD38, TNFSF13B, ESR2, SOS2, DICER1, SYT17, MMP25, LAMA4, GPLD1, SAA1, B2M, RUBCNL, CD37, NR4A2, LEF1, CD27, CGA, S100A7, KIR2DS1

Column: Table_1.xlsx-S2-Unnamed_75
Caption: low-risk group ( Figure 6H ). Detailed results of GSVA were listed in the **Data Files S8**  Results of GSVA for high and low-risk groups  Click here for additional data file
Genes (34): GSN, POLE2, C1orf54, RPS3, DVL1, REPS2, GZMB, SLA, ESRRA, XK, CD160, IPO4, CD244, ITM2A, RRAS2, HRAS, MAP3K8, KIR2DS3, CD247, ACP5, ENTPD1, NPTXR, EVI5L, SAA2, METRNL, DOCK2, DEFB104A, TRPV2, SP140, SPRED1, CYTIP, TAF2, ABI3BP, EGR2

Column: Table_1.xlsx-S2-Unnamed_76
Caption: low-risk group ( Figure 6H ). Detailed results of GSVA were listed in the **Data Files S8**  Results of GSVA for high and low-risk groups  Click here for additional data file
Genes (35): SEMA4D, MAP3K14, SBDS, RPS3A, TARS1, ESRRB, CD2, SPINT2, PAK2, P2RX5, FCER1G, HESX1, CGB1, CYTH4, KRAS, KIR2DS4, CD40, RETREG1, MAP7D1, MMP25, TUBB6, DEFB126, FCGR2B, STX3, SP140, H2AZ1, RFX5, TRIB2, RNF141, TYMP, CD69, EGFL6, NPDC1, FARSB, POLQ

Column: Table_1.xlsx-S2-Unnamed_77
Caption: low-risk group ( Figure 6H ). Detailed results of GSVA were listed in the **Data Files S8**  Results of GSVA for high and low-risk groups  Click here for additional data file
Genes (35): HAS2, TARP, SP140, NOL4L, DDR1, RNASE6, FLVCR2, PSMB3, CD47, ADGRE5, PTTG1, RASGRP2, LAIR2, LCP2, BTN3A2, CGB2, SEMA3A, ITGB2, NRAS, CYBB, CCR2, CD79A, ACP5, EIF4G1, ESRRG, TRAF3, TCF7, TYROBP, TIPARP, RPS5, KIR2DS5, PDCD1, BUB1B, AIF1, DEFB106B

Column: Table_1.xlsx-S2-Unnamed_78
Caption: low-risk group ( Figure 6H ). Detailed results of GSVA were listed in the **Data Files S8**  Results of GSVA for high and low-risk groups  Click here for additional data file
Genes (35): SKA1, RACGAP1, CTLA4, PLEKHF1, HDAC5, ACAP1, NELL2, SOS2, LY86, CD48, TOMM40, SEMA3B, FYB1, TK1, RGS22, ARAF, COL14A1, RPS6, CCL5, CGB5, BTN3A3, COL6A1, P2RY14, TASL, VSIG4, RAB8A, SLCO5A1, FGFR1, DEFA1, HK3, APOBEC3G, KIR3DL1, DEFB104B, RIPK2, TBC1D10C

Column: Table_1.xlsx-S2-Unnamed_79
Caption: low-risk group ( Figure 6H ). Detailed results of GSVA were listed in the **Data Files S8**  Results of GSVA for high and low-risk groups  Click here for additional data file
Genes (31): IL18, CASP1, CGB7, CTSS, CXCR6, GZMM, SORL1, DYSF, SEMA3C, TNFRSF9, ADGRE1, RHOH, PTPN6, CHD7, FGFR2, FGD1, HECA, LAIR1, BRAF, RAD51, DCANP1, NBPF14, DEFB107B, TMPO, RIPOR2, CD53, MFSD11, RASGRP3, RPS7, PKM, KIR3DL2

Column: Table_1.xlsx-S2-Unnamed_80
Caption: low-risk group ( Figure 6H ). Detailed results of GSVA were listed in the **Data Files S8**  Results of GSVA for high and low-risk groups  Click here for additional data file
Genes (31): RHOBTB2, SORBS2, A1CF, NCOR2, RAF1, CD1C, RAD51AP1, EFNA1, HMGB1, GPR18, SEMA3D, TOP2A, FGFR3, NAP1L5, KLRC1, FYB1, C16orf54, CGB8, PGLYRP3, CSF1R, PGGHG, CBLC, VNN2, RPS8, IFI30, CD69, APOBEC3B, VCAN, CDK18, PLAUR, SYT1

Column: Table_1.xlsx-S2-Unnamed_81
Caption: low-risk group ( Figure 6H ). Detailed results of GSVA were listed in the **Data Files S8**  Results of GSVA for high and low-risk groups  Click here for additional data file
Genes (28): TRAF3IP3, RASGRP1, RRM1, CBL, PHLDA2, TREM1, SOD2, RPS9, HMGCS1, TNFSF13B, BTLA, KLRC2, GSPT1, FGFR4, MICA, CD72, JCHAIN, PGLYRP2, NIBAN3, CHGA, NAP1L5, P2RX1, SEMA3E, RGS13, CLEC4A, IL18R1, MYBL1, MARVELD2

Column: Table_1.xlsx-S2-Unnamed_82
Caption: low-risk group ( Figure 6H ). Detailed results of GSVA were listed in the **Data Files S8**  Results of GSVA for high and low-risk groups  Click here for additional data file
Genes (26): HMGN2, SOCS6, JAML, SCRN1, MICB, KLRC3, RPSA, MPP7, NDE1, CBLB, CD74, S100A10, RRM2, TRAT1, CCRL2, LST1, MS4A6A, CD86, LPAR6, TTK, SEMA3F, CHGB, PGPEP1, MCM3, FGFRL1, RFX5

Column: Table_1.xlsx-S2-Unnamed_83
Caption: low-risk group ( Figure 6H ). Detailed results of GSVA were listed in the **Data Files S8**  Results of GSVA for high and low-risk groups  Click here for additional data file
Genes (23): ID2, ULBP3, SHCBP1, TAP2, RGMA, MATN2, CD79A, CKLF, SNX24, DHFR, LRP8, SEMA3G, FLT1, IL2, S100A2, CD84, ACAP1, FGR, SLC15A4, MAK, RCSD1, DNAL4, KLRD1

Column: Table_1.xlsx-S2-Unnamed_84
Caption: low-risk group ( Figure 6H ). Detailed results of GSVA were listed in the **Data Files S8**  Results of GSVA for high and low-risk groups  Click here for additional data file
Genes (23): LTA, IL4, ID3, NPL, TAS2R38, CD79B, MLLT3, FLT3, SEMA4A, SNX2, RNF41, DEFB125, NR4A2, ADAMTS9, ADA2, TREML2, ULBP2, RALGPS2, CLCF1, DSCC1, MARCKS, CD74, SKA1

Column: Table_1.xlsx-S2-Unnamed_85
Caption: low-risk group ( Figure 6H ). Detailed results of GSVA were listed in the **Data Files S8**  Results of GSVA for high and low-risk groups  Click here for additional data file
Genes (25): CIITA, ID2, GPR183, SEMA4B, IL5, IDI1, NPIPB15, SMC2, PLEK, TENM2, CD68, CLEC11A, SNRPD2, FLT4, CDKN2D, SLFN5, ULBP1, RALGPS2, SNX10, E2F8, UBASH3A, DEFB123, MEN1, SNAPC3, PLEKHG3

Column: Table_1.xlsx-S2-Unnamed_86
Caption: low-risk group ( Figure 6H ). Detailed results of GSVA were listed in the **Data Files S8**  Results of GSVA for high and low-risk groups  Click here for additional data file
Genes (24): FPR1, SLF1, IL10, KLRK1, CDS1, CMA1, SPC25, UXT, SHCBP1, CD53, CCL5, IFRD2, H2AZ1, DEFB105B, VPS18, DUSP6, SEMA4C, BTNL8, MICA, MATN2, TOB1, CCNG2, TYMP, RALGAPB

Column: Table_1.xlsx-S2-Unnamed_87
Caption: low-risk group ( Figure 6H ). Detailed results of GSVA were listed in the **Data Files S8**  Results of GSVA for high and low-risk groups  Click here for additional data file
Genes (23): CACHD1, CD4, PTPRC, IGBP1, CD28, IDO1, SLC9A6, CMTM1, MICB, ST14, RAB30, IFNG, SEMA4D, DEFB132, CDK2, STIL, CD52, MAST4, IL2RB, FPR2, SLC7A5, CYBB, HCST

Column: Table_1.xlsx-S2-Unnamed_88
Caption: low-risk group ( Figure 6H ). Detailed results of GSVA were listed in the **Data Files S8**  Results of GSVA for high and low-risk groups  Click here for additional data file
Genes (23): S100A11, GUF1, CD48, SEMA4F, FPR2, PDE9A, BPIFB3, TPSAB1, IL1R1, ANP32E, CYTIP, CTSC, PSEN2, NHERF1, CSF2, MAPKAPK5, BRD4, GNPTAB, CMTM2, NCLN, NFYA, CD37, STMN1

Column: Table_1.xlsx-S2-Unnamed_89
Caption: low-risk group ( Figure 6H ). Detailed results of GSVA were listed in the **Data Files S8**  Results of GSVA for high and low-risk groups  Click here for additional data file
Genes (22): TCF19, CMTM3, SLC7A7, PLEKHO1, PRKCE, MAP7D1, VCF1, ZWILCH, SLC1A3, CHIT1, SEMA4G, LCN12, CD244, KIF18A, ELSPBP1, REC8, IL6ST, CD33, FSHR, NFYB, STING1, TNF

Column: Table_1.xlsx-S2-Unnamed_90
Caption: low-risk group ( Figure 6H ). Detailed results of GSVA were listed in the **Data Files S8**  Results of GSVA for high and low-risk groups  Click here for additional data file
Genes (21): HCK, CMTM4, NFYC, PPP3CA, GALR2, PGLYRP4, DOCK9, DYNLT1, PRICKLE1, IL7R, TK1, RNASE6, CDC7, PPM1D, ZBED2, CD300LF, CDK4, SEMA5A, MAN1C1, SLC6A8, CLIC2

Column: Table_1.xlsx-S2-Unnamed_91
Caption: low-risk group ( Figure 6H ). Detailed results of GSVA were listed in the **Data Files S8**  Results of GSVA for high and low-risk groups  Click here for additional data file
Genes (20): GALR3, CMTM5, RASGRP1, IMP4, RAC1, SEMA5B, NPC2, MAL, LRRC2, PRCP, CDC45, SLC25A40, PPP3CB, CCR1, STAP1, S100A11, SLC43A3, TOP2A, LGMN, CCR5

Column: Table_1.xlsx-S2-Unnamed_92
Caption: low-risk group ( Figure 6H ). Detailed results of GSVA were listed in the **Data Files S8**  Results of GSVA for high and low-risk groups  Click here for additional data file
Genes (21): PSMB8, FKBP8, PPP3CC, RHOC, CMTM6, SEMA6A, LYAR, CARD11, C3AR1, ATP6V0A1, PDK1, S100A5, INSIG1, AOC1, RAD54L, CCR5, TPX2, CHPF, SLC39A8, GCGR, PPP3CA

Column: Table_1.xlsx-S2-Unnamed_93
Caption: low-risk group ( Figure 6H ). Detailed results of GSVA were listed in the **Data Files S8**  Results of GSVA for high and low-risk groups  Click here for additional data file
Genes (20): PIK3CG, TTF2, IPO4, CCR6, RGS20, CCT5, SLC38A6, S100A3, PTGER2, SEMA6B, VPS53, POU2F2, HMBOX1, TRIP13, PSMC1, C3AR1, PLCG1, LTBP4, CMTM7, GHR

Column: Table_1.xlsx-S2-Unnamed_94
Caption: low-risk group ( Figure 6H ). Detailed results of GSVA were listed in the **Data Files S8**  Results of GSVA for high and low-risk groups  Click here for additional data file
Genes (21): DAPK1, GRINA, ITGA6, C1QC, GHRHR, CCR7, S100A1, TTK, LCP2, LRIG1, PIR, PSMC2, SLC36A1, CMTM8, TMC5, PRKCQ, RFX3, POU2AF1, SEMA6C, PDIA4, PPP3R1

Column: Table_1.xlsx-S2-Unnamed_95
Caption: low-risk group ( Figure 6H ). Detailed results of GSVA were listed in the **Data Files S8**  Results of GSVA for high and low-risk groups  Click here for additional data file
Genes (21): IDH2, DEFB128, C1QB, GHSR, RORA, LPIN2, SEMA6D, ITPKB, NCOR2, CNTF, TYMS, PSMC3, ALOX5AP, SLC31A2, POLD4, MOB3B, BAALC, SNRPA, CMKLR1, PPP3R2, ACTL6A

Column: Table_1.xlsx-S2-Unnamed_96
Caption: low-risk group ( Figure 6H ). Detailed results of GSVA were listed in the **Data Files S8**  Results of GSVA for high and low-risk groups  Click here for additional data file
Genes (20): LPAR6, DEFB108B, CSF1R, PNOC, GIPR, KDM4B, AKTIP, SLC2A5, CHP2, JAG1, CORT, IL13RA1, PSMC4, SEMA7A, GGH, APOLD1, RBM14, C1QA, COL4A1, UBE2C

Column: Table_1.xlsx-S2-Unnamed_97
Caption: low-risk group ( Figure 6H ). Detailed results of GSVA were listed in the **Data Files S8**  Results of GSVA for high and low-risk groups  Click here for additional data file
Genes (20): BTK, GLP1R, SLC29A1, HCAR2, CORO1C, NFAT5, VMP1, LPAR2, SLIT1, PSMC5, BLTP1, PMEPA1, CCNA2, NELL2, UHRF1, HTN1, APOE, CRH, PDLIM7, COL4A3

Column: Table_1.xlsx-S2-Unnamed_98
Caption: low-risk group ( Figure 6H ). Detailed results of GSVA were listed in the **Data Files S8**  Results of GSVA for high and low-risk groups  Click here for additional data file
Genes (20): PMAIP1, GLP2R, ZWILCH, SPEG, APOC1, LINS1, LMBR1L, SLC20A1, PITPNC1, SPACA1, BIN2, CCNB1, CSF1, COL10A1, PSMC6, TCL1A, NFATC1, SLIT2, PLEK2, KIT

Column: Table_1.xlsx-S2-Unnamed_99
Caption: low-risk group ( Figure 6H ). Detailed results of GSVA were listed in the **Data Files S8**  Results of GSVA for high and low-risk groups  Click here for additional data file
Genes (19): ZWINT, NFATC2, TNC, PLPP5, GNRHR, S100A7A, LIMA1, ARHGAP9, SLC1A3, RAB30, CD52, COL11A1, LPIN2, CSF2, TPM3, PSMD1, BCL2L1, PRC1, KLHL5

Column: Table_1.xlsx-S2-Unnamed_100
Caption: low-risk group ( Figure 6H ). Detailed results of GSVA were listed in the **Data Files S8**  Results of GSVA for high and low-risk groups  Click here for additional data file
Genes (19): CSF3, DEFB118, TYMP, CCNB2, CSF1R, LEPROTL1, GARIN1B, RTKN2, SEMA4B, GPER1, PSMD2, SLC25A44, LHFPL2, SLC18B1, PLEKHO1, LDB1, NFATC3, ARHGAP30, CORO1C

Column: Table_1.xlsx-S2-Unnamed_101
Caption: low-risk group ( Figure 6H ). Detailed results of GSVA were listed in the **Data Files S8**  Results of GSVA for high and low-risk groups  Click here for additional data file
Genes (19): ERLIN1, NFATC4, GPR17, CCNE2, SLC11A2, COLEC12, ANKIB1, CSH1, LEF1, PLEKHF2, ARHGAP25, DENND5B, CSF2RA, PSMD3, FHIT, LDLR, TNS4, C1orf54, XCL1

Column: Table_1.xlsx-S2-Unnamed_102
Caption: low-risk group ( Figure 6H ). Detailed results of GSVA were listed in the **Data Files S8**  Results of GSVA for high and low-risk groups  Click here for additional data file
Genes (18): SKAP2, PLCG2, LIPA, XCL2, PRKCA, PAICS, PSMD4, PDE4D, TMSB4Y, GPR32, LDHB, ARHGEF3, CSH2, GNB2, EXO1, IKZF1, CSF2RB, APBB1IP

Column: Table_1.xlsx-S2-Unnamed_103
Caption: low-risk group ( Figure 6H ). Detailed results of GSVA were listed in the **Data Files S8**  Results of GSVA for high and low-risk groups  Click here for additional data file
Genes (19): DEFB131A, PSMD5, GPR33, SIRPA, CSK, OSR2, HSPA1A, SH2B3, AURKB, LMNB2, PRKCB, TPRKB, UVRAG, PIK3C2B, SLC39A8, LDHA, CSHL1, IGH, AOAH

Column: Table_1.xlsx-S2-Unnamed_104
Caption: low-risk group ( Figure 6H ). Detailed results of GSVA were listed in the **Data Files S8**  Results of GSVA for high and low-risk groups  Click here for additional data file
Genes (18): PRKCG, SELPLG, WIPF1, PTTG1, SHMT1, TIAM2, CSNK1A1, PTGDR2, LCP2, DEFB134, LRR1, SKA2, CSPG5, TSPAN3, PSMD7, LOXL2, PIK3AP1, AIF1

Column: Table_1.xlsx-S2-Unnamed_105
Caption: low-risk group ( Figure 6H ). Detailed results of GSVA were listed in the **Data Files S8**  Results of GSVA for high and low-risk groups  Click here for additional data file
Genes (18): RUBCNL, CSRP1, DEFB130A, LPIN1, CSF3R, CTF1, PEA15, ADAP2, TRIP13, SYNE2, MYBL1, PSMD8, TMEM139, C5AR2, PARP14, LCK, SHBG, SH2D1B

Column: Table_1.xlsx-S2-Unnamed_106
Caption: low-risk group ( Figure 6H ). Detailed results of GSVA were listed in the **Data Files S8**  Results of GSVA for high and low-risk groups  Click here for additional data file
Genes (17): HNF4A, SH3BP5L, LRIG2, PSMD10, CD46, LEPROTL1, CTSZ, CCN2, KIF23, LAT, DEFB124, SH3BP2, CST3, PCCA, SH2D1A, ADGRE5, CCBE1

Column: Table_1.xlsx-S2-Unnamed_107
Caption: low-risk group ( Figure 6H ). Detailed results of GSVA were listed in the **Data Files S8**  Results of GSVA for high and low-risk groups  Click here for additional data file
Genes (17): APOBEC3B, PAX5, HNF4G, HLA-DPB1, DEFB121, LRP1, ADA2, SH2B3, BUB1B, CTSG, CTLA4, NFE2, KLRK1, BRCA2, IFNGR1, PSMD11, TAFA4

Column: Table_1.xlsx-S2-Unnamed_108
Caption: low-risk group ( Figure 6H ). Detailed results of GSVA were listed in the **Data Files S8**  Results of GSVA for high and low-risk groups  Click here for additional data file
Genes (17): CTSG, KLRG1, CX3CL1, ACTN1, PSMD13, CHI3L2, IFNGR2, F5, LSM3, SGPL1, MTFR1, CELF2, DEFB116, HTR3A, SAR1A, PARP14, BMPER

Column: Table_1.xlsx-S2-Unnamed_109
Caption: low-risk group ( Figure 6H ). Detailed results of GSVA were listed in the **Data Files S8**  Results of GSVA for high and low-risk groups  Click here for additional data file
Genes (17): YPEL4, LSM4, POLR3K, FPR3, SGMS1, CXCL1, HTR3B, IFNA1, S100P, CTSH, PSME1, DEFB115, ZYG11B, AQP3, PALM2AKAP2, ESPL1, KLRB1

Column: Table_1.xlsx-S2-Unnamed_110
Caption: low-risk group ( Figure 6H ). Detailed results of GSVA were listed in the **Data Files S8**  Results of GSVA for high and low-risk groups  Click here for additional data file
Genes (17): IFNA2, MRPS28, JAKMIP1, PRKCQ, OSBPL10, DLGAP5, TALDO1, LSS, DEFB114, SGK1, PSME1, CXCL10, CTSS, GSAP, JAKMIP3, HTR3C, FYB1

Column: Table_1.xlsx-S2-Unnamed_111
Caption: low-risk group ( Figure 6H ). Detailed results of GSVA were listed in the **Data Files S8**  Results of GSVA for high and low-risk groups  Click here for additional data file
Genes (16): RSU1, CXCL11, BLK, CTSW, PSME2, HTR3D, ODC1, SETDB2, NUP107, NAGA, CDK1, ITPKB, ARHGAP45, LUM, IFNA4, DEFB113

Column: Table_1.xlsx-S2-Unnamed_112
Caption: low-risk group ( Figure 6H ). Detailed results of GSVA were listed in the **Data Files S8**  Results of GSVA for high and low-risk groups  Click here for additional data file
Genes (17): MELK, KRT6C, SERPINE2, HTR3E, SAP30, NUP88, TUBG1, PSME2, CLIC4, CXCL12, CYTIP, GPSM3, CYBA, IFNA5, DEFB112, LYAR, ITM2A

Column: Table_1.xlsx-S2-Unnamed_113
Caption: low-risk group ( Figure 6H ). Detailed results of GSVA were listed in the **Data Files S8**  Results of GSVA for high and low-risk groups  Click here for additional data file
Genes (16): DEFB110, IFNA6, GINS1, TSEN54, CYBB, PNN, CXCL13, ZNF713, HUWE1, RELB, ITK, IFNAR1, C3AR1, NKG7, SERPINB8, MAF

Column: Table_1.xlsx-S2-Unnamed_114
Caption: low-risk group ( Figure 6H ). Detailed results of GSVA were listed in the **Data Files S8**  Results of GSVA for high and low-risk groups  Click here for additional data file
Genes (16): TMSB15B, MAN1A1, TM4SF1, CYLD, CDC6, SOCS3, ITGA6, NFKBIE, SIMC1, CXCL14, SERPINB1, FAM167A, RFX5, NAA50, IFNA7, IFNAR2

Column: Table_1.xlsx-S2-Unnamed_115
Caption: low-risk group ( Figure 6H ). Detailed results of GSVA were listed in the **Data Files S8**  Results of GSVA for high and low-risk groups  Click here for additional data file
Genes (14): GABARAPL1, IFNA8, CXCL16, DAPP1, NCF4, INPP4B, RFXAP, SPDYE8, CYP11A1, TMCC2, RFC3, CDC20, IFNGR1, MAP3K8

Column: Table_1.xlsx-S2-Unnamed_116
Caption: low-risk group ( Figure 6H ). Detailed results of GSVA were listed in the **Data Files S8**  Results of GSVA for high and low-risk groups  Click here for additional data file
Genes (14): NCAPD2, SLC10A2, IFNA10, NCF1, IFNGR2, CXCL17, S100Z, VNN2, FIG4, DGKA, INPP4A, C15orf62, MYL6, MAPRE1

Column: Table_1.xlsx-S2-Unnamed_117
Caption: low-risk group ( Figure 6H ). Detailed results of GSVA were listed in the **Data Files S8**  Results of GSVA for high and low-risk groups  Click here for additional data file
Genes (15): CXCL2, SRGAP2, DBN1, IL7R, KIF14, TAP1, IFNA13, FYN, MBP, RIPK2, MAVS, IGF1R, MUC5B, SEMA6A, MCM7

Column: Table_1.xlsx-S2-Unnamed_118
Caption: low-risk group ( Figure 6H ). Detailed results of GSVA were listed in the **Data Files S8**  Results of GSVA for high and low-risk groups  Click here for additional data file
Genes (14): NAP1L1, ATP1A1, MAGOHB, DNASE1L3, IL6ST, IGF2R, SELPLG, TAP2, PIMREG, MCM3, IFNA14, FCGR2B, PDK1, CXCL3

Column: Table_1.xlsx-S2-Unnamed_119
Caption: low-risk group ( Figure 6H ). Detailed results of GSVA were listed in the **Data Files S8**  Results of GSVA for high and low-risk groups  Click here for additional data file
Genes (15): TAPBP, CXCL5, S100A14, IL6R, DUSP16, ADGRG6, NANS, IFNA16, NRBF2, DNMT1, SELL, MCM7, BCL7A, IL10RA, FAM89B

Column: Table_1.xlsx-S2-Unnamed_120
Caption: low-risk group ( Figure 6H ). Detailed results of GSVA were listed in the **Data Files S8**  Results of GSVA for high and low-risk groups  Click here for additional data file
Genes (14): ACVR1B, IL10RB, IFNA17, CCN2, THBS1, DOCK2, LCN10, TOMM40, CENPU, GBP1, MEF2D, SCPEP1, IL32, CXCL6

Column: Table_1.xlsx-S2-Unnamed_121
Caption: low-risk group ( Figure 6H ). Detailed results of GSVA were listed in the **Data Files S8**  Results of GSVA for high and low-risk groups  Click here for additional data file
Genes (14): MYO1E, SYNE2, CCN1, IL11RA, RGS10, S100A16, SCP2, OSBPL10, CDCA4, DOK1, CXCL9, MET, IFNA21, IL18R1

Column: Table_1.xlsx-S2-Unnamed_122
Caption: low-risk group ( Figure 6H ). Detailed results of GSVA were listed in the **Data Files S8**  Results of GSVA for high and low-risk groups  Click here for additional data file
Genes (14): MYBL2, MT3, CFAP74, SCD, INPP4B, CD200, DRP2, IFNB1, ZNF185, DEFB136, CCN1, KLRC4, IFITM1, MFGE8
